Paper: PMC4261556
Source: Rummagene, which extracts columns of genes from supplementary tables. Genes are given as human symbols even where the study used another organism, and not in the table's order.

Column: BMRI2014-543673.nxml--Gene
Caption: 5.60 for SN-CT and SN-PD. Figure 5 depicts SN-CT and Figure 6 depicts SN-PD. **Table 4**  Main hubs in SN-CT and SN-PD networks*CTSIRT1ZFP112SHC4TMEM123BCKDHBCBFBCLDND1GLDNMBTD1ARID4BHNRNPA3SORT1
Genes (12): ZNF112, CLDND1, BCKDHB, CBFB, MBTD1, SHC4, GLDN, SIRT1, HNRNPA3, TMEM123, ARID4B, SORT1
